Gene lists read by software from the paper's tables and supplementary files (Rummagene). Names were converted to human gene symbols, whatever the organism studied; row order is not kept.

Genes (6): ATP5PF, F2, F3, F5, F7, F8
Column: ijpr-11-733.nxml--Unnamed_0
Caption: release pattern, further pectin-polymer ratios of 1:3, 1:4 and higher coating levels were taken (**Table 3**)  Formulation of film coating compositionsF1F2F3F4F5F6F7F8

Paper: PMC3813129
